Paper: PMC11200553
Gene lists read by software from the paper's tables and supplementary files (Rummagene). Names were converted to human gene symbols, whatever the organism studied; row order is not kept.

Column: biomedicines-12-01204.nxml-Table_1-Exposure
Genes (29): ADH4, ADH5, APOB, APOH, ASPN, AZU1, CBLN4, CHIT1, CHRDL2, CP, CST7, CTRB1, DKK2, FABP1, FCGR3B, FCRL6, GGH, GPC5, ICAM1, MCAM, PTHLH, SIGLEC9, SIRPG, SPINK6, SPOCK2, SPON2, TGFB1, THSD1, VIT

Column: biomedicines-12-01204.nxml-Table_2-Exposure; biomedicines-12-01204.nxml-Table_3-Exposure; biomedicines-12-01204.nxml-Table_4-Exposure; biomedicines-12-01204.nxml-Table_5-Exposure; biomedicines-12-01204.nxml-Table_6-Exposure
Genes (5): ASPN, CHIT1, SIRPG, SPOCK2, VIT

Column: biomedicines-12-01204.nxml-Table_8-Target
Genes (6): ASPN, FRZB, MATN3, OGN, SPOCK2, TGFB1
